Paper: PMC9062783
Gene lists read by software from the paper's tables and supplementary files (Rummagene). Names were converted to human gene symbols, whatever the organism studied; row order is not kept.

Column: fmicb-13-854348.nxml--qPCR_1
Genes (12): AZGP1, BCL6, COG6, ERAL1, HSPB6, IFITM5, ISG20, OASL, ORMDL3, PHPT1, SERINC4, TRIM17
